Paper: PMC7934396
Gene lists read by software from the paper's tables and supplementary files (Rummagene). Names were converted to human gene symbols, whatever the organism studied; row order is not kept.

Column: 13104_2021_5489_MOESM1_ESM.docx-0-Table_S1_Primers_used_for_qPCR
Caption: All qPCR reactions were performed as previously described [**1**]  Additional file1: Table S1. Primers used for qPCR
Genes (13): CXCL10 CXCL8 DEFA5 DEFA6 IL17A IL17F IL6 LCN2 NFKB1 NOS2 REG3A RPS23 TNF
